Paper: PMC6001921
Source: Rummagene, which extracts columns of genes from supplementary tables. Genes are given as human symbols even where the study used another organism, and not in the table's order.

Column: mmc1.xlsx-S3_-_ART_Effect_in_both_HFD_SD-Symbol
Genes (180): ACADSB, ACSS3, ACVR1C, ADHFE1, AGT, AHNAK, AKAP4, ALDH6A1, AMOTL2, AMY2A, AOC3, AP1S2, APOL6, ARL4A, ART3, ATP2B4, ATP8B3, B3GALT2, BCAT2, BCHE, BLTP3B, BMPR2, BNC2, C3, CA3, CACHD1, CADM1, CAMK2B, CCDC136, CCDC3, CCDC80, CD163, CD300LB, CD68, CD79A, CD9, CDT1, CES1, CFD, CIDEC, CKB, CLIC1, CLU, CLUH, COL6A6, CPED1, CSF2RB, CXCL13, CXCR4, CYP1A1, CYP2E1, CYP4B1, DACT2, DAPK1, DLC1, DOT1L, EBF2, EEIG2, ENC1, ENPP2, EPPK1, ERMP1, FGF10, FGFR1, FHL1, FZD4, GALNT12, GALNT6, GLB1L2, GNA14, GPNMB, GPSM2, GPT2, GREM2, GSG1, GSN, GSTA3, GSTO1, HIPK2, HMOX1, IGF2BP2, IL1RN, INMT, IRF6, IRS1, IRS2, IVD, KBTBD11, KCNN4, KLHDC7A, LMNB1, LNPEP, LPIN1, LRP12, LRRC18, LRRC46, LYVE1, MACF1, MAL, MAOB, MCCC1, MCCC2, MCM2, MEIG1, MFHAS1, MMP9, MOGAT1, MORN3, MYH14, MYO5A, MYOF, NAV2, NEGR1, NFIA, NHERF1, NPL, NRIP1, NTN1, NTRK2, OAZ3, ODF1, OXTR, PCCB, PDE3B, PHYH, PLA2G15, PLEKHB1, PLIN1, PLIN4, PLTP, PLXNB2, PPP2R1B, PRLR, PTGFR, PTPN1, PYGB, RBFOX2, REEP6, RENBP, RHBDL1, SCARA5, SCARB1, SCD, SCN7A, SEMA4A, SEMA5A, SERPINA1, SERPINA3, SIK2, SLC1A3, SLC25A13, SLC25A23, SLC2A13, SLC38A1, SLCO2B1, SNCG, SORT1, SPATA18, STMN1, SUSD3, TBL1X, TCP11, TGIF1, THBD, THBS1, TMEM37, TMEM43, TMT1A, TNS3, TPCN2, TPPP3, TSPAN33, TST, TUBA3E, UCP2, UTRN, VGLL4, WIPF3, ZBED6, ZBTB16

Column: mmc1.xlsx-S4_-_ART_Effect_in_HFD_ONLY-Symbol
Genes (252): ABCA6, ABHD3, ACSM3, ACTA1, ADAMTSL4, ADH7, ADIPOQ, ADRB3, AFAP1, AHDC1, AKAP12, AKAP3, AKT2, AMELY, ANK3, ANKEF1, ANKRD29, ANTXR1, APCDD1, APOD, ARHGAP20, ARL4D, ASPNAT, ATP6V0E2, ATP9A, BAG4, BCL2L14, BCR, BOC, C10orf62, CABLES1, CABS1, CACNB2, CADPS, CADPS2, CCL19, CD2, CD55, CDH23, CDO1, CDON, CHL1, CHPF, CHPT1, CIMIP4, CLEC10A, CLEC3B, CLMN, CLSTN2, CMA1, CMKLR1, CNN1, COL19A1, COMP, CP, CPA3, CPQ, CRY2, CSMD1, CYTL1, DCN, DGKB, DIPK2A, DKKL1, DLL1, DNAJA1, DNAJC6, DPYD, DPYSL3, ECM1, EEPD1, EFEMP1, EFHD1, EML5, ENPP5, EPHB6, FFAR4, FGFR2, FRY, FST, FXYD1, G0S2, GAPDHS, GFPT2, GFRA3, GLRX5, GPRIN3, GPX3, GRIA4, GRIP2, GSTM3, H2AC20, H3C10, H3C11, H3C15, H3C4, H4C1, H4C12, H4C3, H4C9, HEY2, HOOK1, HOXC6, HOXC8, HR, HS3ST1, HSPA1L, HSPA4L, HSPB1, HSPB8, HTRA3, IGF2, IGFBP6, INSR, INSYN2B, IRGC, ISLR2, ITGA8, ITIH5, ITM2A, JUND, KANK1, KANK4, KCNA1, KCNA2, KCNMA1, KCNMB1, KLF15, KLF2, KLF4, KLK10, LAMA4, LARS2, LDHB, LDHD, LGI2, LIMCH1, LIPE, LMOD1, LONRF2, LSP1, LTBP1, LTBP3, MAP1LC3A, MICAL3, MKNK2, MOB3B, MORC4, MPZ, MST1R, MUC6, MXRA8, MYOC, MYOCD, MYRIP, NAAA, NCAM1, NET1, NFIX, NRG4, NT5C1B, OSBP2, P2RX1, PARD3B, PCCA, PCDHGA10, PCDHGB4, PCSK6, PDE1A, PDE3A, PDGFRA, PDGFRL, PDZD2, PENK, PFKFB3, PI16, PLAAT5, PLAGL1, PLP1, POPDC2, PPARA, PPEF2, PPP1R9A, PRKAA2, PRNP, PRRT4, PTCH1, PTCH2, PTGS1, PTHLH, PTPN14, QRICH2, RALGAPA2, RASGRF1, RASGRF2, RBPMS2, RETN, RHOU, RRAS, RTL1, S100A1, SBSN, SELENBP1, SEMA3B, SGCE, SH3D19, SHISA3, SLC44A3, SLIT3, SMARCA2, SMIM1, SMO, SMYD1, SOD3, SORBS2, SOX10, SOX6, SREBF1, STMN4, SULF2, SYNE2, TCF21, TENM4, THBS4, THRSP, TIMD4, TIMP4, TLCD4, TLE3, TMEM100, TMEM8B, TMOD2, TMTC2, TPPP, TSKS, TSPO, TTLL8, TXNDC2, UGT1A6, VEGFB, VIT, WDTC1, WNT5B, XPNPEP2, ZBTB20, ZBTB4, ZFHX3, ZFHX4, ZFP37, ZNF398, ZNF503, ZNF521

Column: mmc1.xlsx-S5_-_ART_EFFECT_in_SD_ONLY-Gene
Genes (1518): A1CF, AACS, AADAC, AARS1, AASS, ABCA1, ABCA4, ABCB1, ABCC1, ABCD2, ABHD15, ABHD5, ACACB, ACAD11, ACCSL, ACOT7, ACOX1, ACRBP, ACVR1, ADAM11, ADAM12, ADAM33, ADAM9, ADAMTS1, ADAMTS12, ADAMTS20, ADAP1, ADCY5, ADGB, ADIPOR2, ADRA1A, ADRB2, AEBP1, AFAP1L2, AFG3L2, AGAP1, AGBL2, AGMO, AGPAT4, AGRN, AGTPBP1, AHCY, AHCYL2, AIFM2, AIG1, AJUBA, AKAP1, ALAS1, ALDH2, ALDOC, ALOX12, ALX4, AMER1, AMPD2, AMPD3, AMT, ANGPT1, ANGPTL4, ANKDD1B, ANKRD13B, ANKRD37, ANKRD46, ANKRD52, ANKS4B, ANO1, ANO8, ANO9, ANTXR2, ANXA6, AOC2, AOX1, AP1M2, AP1S3, AP2A2, APLN, APMAP, APOE, APOLD1, AQP7, AQP9, AR, ARAP1, ARG2, ARHGAP24, ARHGAP32, ARHGAP44, ARHGDIG, ARHGEF16, ARHGEF19, ARHGEF25, ARL4C, ARMC3, ARMCX2, ARNT2, ARRDC1, ARRDC3, ARRDC4, ARVCF, AS3MT, ASAH2, ASNS, ASPH, ATF4, ATL3, ATP10A, ATP11B, ATP11C, ATP13A3, ATP1A1, ATP1A3, ATP1A4, ATP1B1, ATP1B2, ATP5IF1, ATP6V0A4, ATRNL1, ATXN7L1, B3GNT7, B4GALNT4, B4GALT3, BAG2, BAHCC1, BAIAP2L1, BAIAP2L2, BAZ1B, BAZ2B, BBOX1, BCAM, BCAT1, BCKDHA, BCL2L13, BCL2L2, BCL6, BECN1, BGN, BHLHA15, BHLHE40, BIRC6, BLTP2, BMAL1, BMP2, BMP3, BMP4, BMP7, BMPER, BMPR1A, BMPR1B, BNC1, BNIP3, BRPF1, BSPRY, BTBD1, BTBD6, BTG1, BZW2, C11orf16, C11orf52, C16orf46, C1QTNF3, C1orf115, C1orf226, C2, C20orf96, C2orf81, C4orf33, C6, C8orf34, CA1, CA4, CA5B, CACNA1H, CACNB3, CACNG7, CADM4, CALML3, CALML4, CAMK2D, CAMK2N1, CAMKK2, CAMTA2, CAPS2, CAPSL, CASP8, CAST, CASTOR1, CAT, CAV1, CAV2, CBLC, CBY2, CCAR1, CCDC120, CCDC146, CCDC154, CCDC166, CCDC170, CCDC39, CCDC40, CCDC85A, CCDC92, CCDC9B, CCL2, CCL28, CCN2, CCND1, CCNO, CCNT1, CCNT2, CD200, CD302, CD320, CD36, CD74, CD79B, CD82, CDA, CDADC1, CDC42EP1, CDC50B, CDCP1, CDH3, CDK12, CDKL4, CDKN1A, CDKN2C, CDS1, CDYL2, CEBPA, CECR2, CELF2, CELSR1, CEP170B, CERS2, CERS4, CERS6, CFAP107, CFAP141, CFAP184, CFAP20DC, CFAP276, CFAP90, CFH, CFI, CFTR, CGN, CHAD, CHCHD10, CHCHD7, CHD3, CHD4, CHD9, CHDH, CHEK2, CHRDL1, CHRNB1, CIB1, CIDEB, CIITA, CILP, CIMAP1C, CIMAP3, CIMIP2B, CISH, CITED2, CITED4, CLBA1, CLDN1, CLDN10, CLDN22, CLDN24, CLDN3, CLDN7, CLEC4M, CLIC3, CLIC4, CLIP4, CLN6, CLOCK, CLPB, CLPX, CNKSR1, CNNM2, CNNM3, COBL, COL12A1, COL14A1, COL16A1, COL1A1, COL4A1, COL4A3, COL6A1, COL6A2, COL8A2, COQ9, CORIN, CORO1B, COX6B2, CPE, CPEB4, CPLX2, CPN1, CPNE2, CPPED1, CPT2, CPXM1, CRACDL, CRAT, CREB3L1, CREBBP, CRIM1, CRIP1, CRISP2, CROCC, CRYAB, CRYM, CSAD, CSDC2, CSPG4, CSRP2, CTC1, CTIF, CTSC, CTSH, CTXN1, CUL5, CUZD1, CX3CR1, CXADR, CXCL16, CYBRD1, CYFIP2, CYGB, CYP1B1, CYP27A1, CYP2B6, CYP2F1, CYP2S1, CYS1, DACT1, DACT3, DAG1, DAXX, DBP, DBT, DCAF6, DCAF8, DCLK3, DCST1, DCTN3, DDAH1, DDAH2, DDC, DDIT4L, DDO, DDR1, DDX19B, DDX21, DDX24, DDX27, DDX3X, DDX3Y, DDX5, DENND2D, DENND5A, DGKG, DHDH, DHRS4, DHTKD1, DHX32, DHX9, DIDO1, DIO1, DIRAS2, DISP2, DKK3, DLEC1, DLX4, DMKN, DMXL2, DNAAF1, DNAAF19, DNAAF4, DNAI1, DNAI2, DNAI4, DNAI7, DNAJB1, DNAJC18, DNAJC22, DNASE1L2, DOLK, DOP1B, DPP4, DPP8, DPYSL2, DRAM1, DRAP1, DRC10, DRC11, DRC2, DRC9, DSG2, DSTN, DTNBP1, DTX1, DTX2, DTX3, DTX4, DUSP10, DUSP14, DUSP4, DUSP7, DYNC1LI2, DYNC2LI1, DYNLT1, DYNLT4, DYRK3, DZIP1L, E2F1, EBF1, EBF3, ECH1, ECHDC3, ECRG4, EEA1, EEF1B2, EFCAB12, EFCC1, EFHB, EFNA1, EFNB3, EFR3A, EFS, EGFL6, EGFR, EGLN3, EHD1, EHD2, EHD3, EHF, EHHADH, EIF3A, EIF4EBP2, EIF4G2, EIF5, ELL2, ELMOD3, ELOVL6, ELOVL7, EMILIN2, EML1, EML2, EMP1, EMX2, ENKUR, ENO1, ENO4, ENPP1, EPAS1, EPCAM, EPCIP, EPHA1, EPHX1, EPHX2, EPN3, EPS8L2, ERAP1, ERBB2, ERBB3, ERC1, ERCC6L2, ERF, ERICH2, ESPN, ESYT1, ETFA, ETNK2, ETV3, EVC, EVPL, EXTL1, EYA2, EZR, F11R, F3, FAAH, FABP3, FABP4, FADS2, FAH, FAIM2, FAM107B, FAM110A, FAM124A, FAM131A, FAM167A, FAM229A, FAM43A, FAM81A, FAN1, FANK1, FASTKD4, FBH1, FBLN1, FBLN2, FBLN5, FBN1, FBN2, FBP1, FBP2, FBXO16, FBXO31, FBXO45, FCHO1, FCRL1, FERMT2, FGF1, FGF13, FGF9, FHAD1, FHDC1, FIBIN, FIGN, FITM2, FKBP4, FKBP5, FLI1, FLT1, FMNL2, FMO1, FMO2, FMOD, FN1, FNDC7, FOLR1, FOXO6, FRK, FRMD4B, FRMD7, FSTL1, FTSJ3, FUBP1, FXYD6, FYCO1, FZD2, FZD5, FZD7, G3BP2, GAB2, GADD45G, GALNT14, GALNT18, GALNT3, GALR2, GANC, GAPDH, GARRE1, GAS1, GAS2L2, GBP6, GDA, GFOD2, GFPT1, GFRA1, GGT1, GHR, GIPC2, GJB3, GLIS2, GLRB, GLUD1, GNAQ, GNB5, GNG4, GNPAT, GOLM1, GOLM2, GPAM, GPC3, GPHN, GPM6A, GPR137, GPR17, GPRC5C, GPX1, GPX8, GRAMD1B, GRAMD2A, GRAMD4, GRB7, GRHL1, GRINA, GRK5, GSTZ1, GULP1, GYS1, GYS2, GZF1, H1-0, H6PD, HAAO, HAP1, HAS1, HAUS4, HDAC11, HDAC9, HDC, HELZ, HEPH, HERC1, HEXIM1, HIBCH, HIVEP2, HK2, HLA-DMA, HLA-DMB, HLA-DQA1, HLA-DQB1, HLA-DRB5, HMGCS2, HNF1A, HNF4A, HNRNPU, HOOK2, HOXB6, HOXB7, HOXB8, HOXB9, HOXC4, HOXD3, HP, HPCA, HPGD, HPN, HS3ST6, HSD11B1, HSD3B7, HSP90AA1, HSPB6, HSPH1, HUWE1, HVCN1, HYCC2, IARS2, ID1, ID3, IER5, IFFO2, IFNGR1, IFNLR1, IFRD1, IFRD2, IFT56, IGF1, IGFBP1, IGFBP2, IGFBP3, IGFBP5, IGSF11, IGSF3, IGSF5, IKZF4, IL13RA1, IL15RA, IL17RD, IL17RE, IL22RA1, IL33, IL4R, IL6ST, ILDR1, ILDR2, INAVA, INCA1, INF2, INHBB, INPP5J, INSYN1, IPO9, IQCB1, IQSEC1, IRF2, IRX1, IRX2, ISLR, ISYNA1, ITGA1, ITGA3, ITGA7, ITPR3, ITPRIPL1, IYD, JAM2, JAM3, JPH4, KAT2B, KAZN, KCNH3, KCNIP3, KCNJ16, KCNK1, KCNK3, KCNK5, KCP, KCTD14, KCTD20, KDM5C, KDSR, KIAA0232, KIAA0408, KIAA1755, KIAA2012, KIF17, KIF1C, KIF26B, KIF27, KIF9, KIFC3, KL, KLB, KLC3, KLC4, KLF5, KLF9, KLHL14, KLHL2, KMO, KRT14, KRT18, KRT19, KRT7, KRT8, LAD1, LAMC1, LBH, LBP, LCN2, LCTL, LDHC, LEO1, LEP, LGALS12, LGALSL, LGR4, LMF1, LMNA, LMO4, LMTK1, LOC728392, LPAR1, LPAR2, LPAR4, LPGAT1, LRATD2, LRG1, LRGUK, LRIG1, LRP1, LRP2, LRRC1, LRRC23, LRRC34, LRRC36, LRRC43, LRRC71, LRRC73, LSR, LTA4H, LTB, LTBP4, LUC7L2, LUM, LY6D, LYNX1, LYPD8, LYST, MAEL, MAGED2, MAK, MAL2, MAN2A2, MANBA, MAOA, MAP3K5, MAP3K6, MAP3K9, MAP7D1, MAPK10, MAPK13, MAPK4, MAPK8IP3, MARVELD3, MAST4, MAT2A, MATCAP2, MBNL1, MBOAT1, MC5R, MCAM, MCOLN3, MDH1B, MDK, MDN1, MED12, MEGF11, MERTK, MFAP4, MFAP5, MFN2, MGAM, MGAT3, MGP, MGST1, MGST3, MIA, MIDEAS, MIF, MIF4GD, MIMS2, MITF, MLF1, MLPH, MLXIPL, MMP15, MMP19, MMP2, MMP23B, MMUT, MN1, MNS1, MOGAT2, MORN5, MOSPD1, MPP1, MPP2, MPP7, MPZL2, MRC2, MRPS27, MRPS6, MSRA, MSRB1, MTHFR, MYBBP1A, MYC, MYCBPAP, MYCN, MYH4, MYL1, MYLK, MYLK3, MYO1B, MYO5B, MYO5C, MYO7B, MYRF, MZB1, NAB1, NABP1, NAMPT, NANS, NAPSA, NAT14, NAV1, NAV3, NBN, NCAM2, NCAN, NCOA1, NCOA3, NCOA7, NCOR1, NCS1, NDRG2, NDUFV3, NEK5, NEK7, NEURL1, NFE2L1, NFIC, NGEF, NHERF4, NHSL1, NID1, NINL, NIPAL3, NKD1, NKTR, NLGN2, NLN, NMB, NME5, NNAT, NOG, NOL6, NOS3, NPHP4, NR1D2, NRAP, NRBF2, NRP1, NRTN, NRXN2, NSD1, NSDHL, NTRK1, NTSR2, NUDC, NUDT12, NUP188, NUP210, NXPH1, NYNRIN, OCEL1, OCIAD2, OCLN, ODAD1, ODAD3, ODAD4, ODC1, OGDH, OGDHL, OLFM1, OLFML3, OPHN1, OPLAH, OR51E2, ORMDL3, OSBPL11, OSBPL1A, OSCP1, OSGIN1, OXCT1, P2RX2, P2RX6, PACRG, PACSIN1, PAFAH1B3, PANX1, PAPLN, PAPPA2, PAPSS2, PAQR5, PARD6B, PARM1, PARP16, PAWR, PCDH15, PCDH7, PCDHGC3, PCED1B, PCGF2, PCOLCE, PDCD4, PDE11A, PDE6D, PDK4, PDLIM1, PDP2, PDPN, PDPR, PDZK1, PDZK1IP1, PECAM1, PEG10, PEG3, PERP, PGAP3, PGCKA1, PGPEP1, PGRMC2, PHF1, PHF13, PHIP, PHKA2, PHYHD1, PHYHIP, PHYHIPL, PI4KA, PIERCE1, PIEZO2, PIGM, PIGU, PIK3CB, PIK3IP1, PIK3R1, PIKFYVE, PIM2, PKM, PKP3, PLA2G4A, PLA2G5, PLAAT1, PLAAT3, PLAT, PLCB4, PLCD4, PLCH1, PLCL1, PLEKHA3, PLEKHG4, PLEKHH1, PLEKHM1, PLOD2, PLS1, PLSCR1, PLXNB1, PLXND1, PNMA8B, PNN, PNPLA2, PNPLA3, PODN, POLR1A, POU2AF1, PPA1, PPARGC1B, PPL, PPM1L, PPP1R10, PPP1R26, PPP1R36, PPP1R3B, PPP1R9B, PPP2R2B, PPP2R3A, PPP4R4, PPP6R2, PRICKLE1, PRKAA1, PRKAB2, PRKAG2, PRKAG3, PRKCA, PRKCZ, PRKD1, PRM2, PRMT2, PRMT2IP, PROB1, PROC, PROM1, PROM2, PRP4K, PRPF38B, PRPF40A, PRPS1, PRR15, PRR15L, PRR18, PRRC2C, PRRG3, PRSS8, PRTN3, PRUNE2, PSAT1, PSD, PSME3, PTEN, PTGDS, PTGFRN, PTGIS, PTGR1, PTH1R, PTK7, PTPN11, PTPN13, PTPN4, PTPRB, PTPRF, PTPRK, PTPRM, PTPRQ, PTPRZ1, PVALB, PWWP2B, PXDN, PYROXD2, RAB17, RAB25, RAB36, RAB6B, RAB7A, RABL2A, RAD51D, RAMP1, RAMP3, RAP1GAP, RAP2C, RAPGEF4, RAPGEFL1, RARRES1, RASAL2, RASD1, RASL10A, RASL11B, RASL12, RASSF7, RAVER2, RBM11, RBM28, RBM47, RBMS2, RBP1, RBPMS, RCL1, RCN3, RD3, RECQL4, RERG, RETSAT, RFX2, RGS11, RGS3, RGS7BP, RGS9, RHBDL3, RHPN1, RHPN2, RIBC2, RIC8B, RIMKLB, RIMS2, RMND5B, RNF122, RNF144B, RNF24, RNF43, RNPC3, ROCK2, RPH3AL, RPL10, RPL12, RPL13, RPL13A, RPL23, RPL3, RPL31, RPL39, RPL5, RPL7, RPLP0, RPS14, RPS15A, RPS16, RPS21, RPS27A, RPS5, RPS6KA3, RPS6KB1, RPS8, RREB1, RRP12, RSPH1, RSPO1, RTN4RL1, RUFY4, RXRA, S1PR1, S1PR3, SACK1G, SACK1H, SAMD10, SAMD14, SASH1, SAV1, SAXO4, SBK1, SCAF4, SCAMP2, SCML4, SCN3B, SCNN1A, SCP2, SCRN1, SCTR, SCUBE3, SEC14L1, SEC14L4, SEC16B, SECISBP2L, SECTM1, SEMA3A, SEMA3D, SEMA3F, SEMA6D, SEPHS2, SERINC1, SERINC2, SERINC5, SERPING1, SERTAD1, SERTAD4, SESN2, SETD1A, SETD7, SEZ6L2, SFPQ, SFRP4, SFXN1, SGCD, SGK1, SGMS2, SGPL1, SGSM1, SH3BP4, SH3GL2, SH3GLB2, SH3PXD2A, SH3RF2, SH3TC1, SHANK2, SHB, SHISA7, SHMT2, SHROOM1, SHROOM2, SHROOM3, SINHCAF, SLAIN1, SLC16A11, SLC16A13, SLC16A7, SLC1A1, SLC1A5, SLC22A1, SLC22A23, SLC22A3, SLC24A3, SLC25A10, SLC25A22, SLC25A25, SLC25A28, SLC26A3, SLC27A2, SLC29A1, SLC2A3, SLC2A5, SLC30A1, SLC31A2, SLC35E4, SLC35F2, SLC35F3, SLC37A4, SLC38A3, SLC38A4, SLC39A4, SLC39A8, SLC3A2, SLC4A7, SLC52A3, SLC5A3, SLC6A13, SLC6A17, SLC7A10, SLC7A4, SLC7A6, SLC7A8, SLC8A1, SLFN5, SMARCA4, SMARCC2, SMARCD3, SMIM3, SMTNL2, SNED1, SNTA1, SNTB1, SNX10, SON, SORBS3, SORCS2, SORL1, SOWAHC, SOX12, SP2, SP5, SPAG8, SPATA13, SPATA20, SPEF1, SPEM1, SPINT2, SPIRE2, SPNS2, SPSB4, SPTBN1, SPZ1, SRA1, SRCIN1, SRD5A2, SRGAP1, SRP54, SRPX, SRSF1, SRSF2, SSH1, SSH2, ST13, ST14, ST3GAL1, ST3GAL2, ST3GAL3, ST6GALNAC5, ST8SIA2, STARD10, STARD5, STAT5A, STBD1, STEAP4, STEEP1, STIM1, STON1, STON2, STOX1, STPG1, STRBP, STX16, STX1B, SUCLG2, SUCNR1, SULT1E1, SUN2, SUPT6H, SUSD2, SVOPL, SYNE4, SYNGR2, SYNJ2, SYP, SYPL1, SYT12, SYT13, SYTL1, TACC1, TACC2, TAGLN2, TANK, TBC1D16, TBC1D20, TBC1D4, TBC1D9, TBL2, TCEA3, TCEAL5, TCEAL6, TCF20, TCF23, TCF7L2, TCN2, TCTN2, TEAD1, TEAD3, TEAD4, TECPR1, TEKT1, TEKT2, TENT5C, TEX2, TFB2M, TFCP2L1, TFPI, TGFA, TGFBI, TGFBR3, THBS2, THBS3, TIAM1, TIMP1, TINAG, TIPARP, TJP3, TKT, TM4SF1, TM4SF4, TMC4, TMC5, TMC6, TMED5, TMED6, TMEFF1, TMEM107, TMEM108, TMEM123, TMEM125, TMEM132A, TMEM134, TMEM150C, TMEM151A, TMEM176A, TMEM184A, TMEM192, TMEM218, TMEM221, TMEM229A, TMEM229B, TMEM245, TMEM25, TMEM278, TMEM45B, TMEM52, TMEM9, TMEM98, TMPRSS2, TNFRSF1A, TNNI3, TNNT2, TNNT3, TNPO3, TNS1, TNXB, TOB2, TOP1, TOR4A, TP53INP1, TP53INP2, TP73, TPT1, TRABD2B, TRANK1, TRIB1, TRIM2, TRIM29, TRIM47, TRIM67, TRIOBP, TRIT1, TRPV2, TRPV4, TRUB2, TSHR, TSHZ2, TSNAXIP1, TSPAN12, TSPAN5, TSPAN6, TSSK2, TTC12, TTC13, TTC28, TTC39A, TTC9, TTLL10, TTLL3, TTLL6, TTYH2, TXNRD3, UAP1, UBE3A, UBQLN1, UBXN10, UBXN11, UBXN2A, UCHL1, UCK1, UCK2, UCP3, ULK4, UNC119, UNC5CL, URB1, USO1, USP11, USP24, USP34, USP35, UST, VEGFA, VMP1, VPS13C, VPS13D, VPS26A, VSTM2B, VWA2, WDFY4, WDR75, WDSUB1, WFDC1, WFDC2, WFIKKN2, WNT11, WNT6, WNT7B, WNT9A, WTIP, WWC1, WWTR1, XDH, XK, YLPM1, YWHAB, YWHAG, ZBTB5, ZBTB7B, ZC2HC1C, ZCCHC18, ZCCHC24, ZDHHC20, ZEB1, ZEB2, ZFAND3, ZFAND6, ZFC3H1, ZFR2, ZMIZ1, ZMYND10, ZMYND15, ZMYND8, ZNF207, ZNF22, ZNF274, ZNF423, ZNF444, ZNF449, ZNRF2, ZSWIM5, ZYG11A, ZYG11B
